Paper: PMC5838335
Source: Rummagene, which extracts columns of genes from supplementary tables. Genes are given as human symbols even where the study used another organism, and not in the table's order.

Column: ajas-31-3-309.nxml--Transcription_factor
Caption: homeobox D8 (HOXD8), and peroxisome proliferator activated receptor gamma (PPARG) were downregulated (Figure 2, **Table 2**)  List of predicted binding sequence locations and fold change values1)CEBPGFLI1FOXP3HES1HOXD8IRF1JUNBPPARGSTAT4XBP1
Genes (10): CEBPG, FLI1, FOXP3, HES1, HOXD8, IRF1, JUNB, PPARG, STAT4, XBP1
